Paper: PMC6947373
Source: Rummagene, which extracts columns of genes from supplementary tables. Genes are given as human symbols even where the study used another organism, and not in the table's order.

Column: genes-10-00948.nxml--Unnamed_4
Caption: No differentially expressed genes were observed in the rapeseed oil vs. coconut oil comparison (**Table 1**)  Differentially expressed genes identified in the studyAnnotationPLAUCD200R1CTCFLPADI2SPP1SRPX2CYBBGIMAP4NCF2PLXND1PLK2THBDMAFBRAB18C21orf91ZCCHC2MCFD2TSC22D1ZNF217ACER2FKBP5PSME4FSTF3TIPARPABHD3PPTC7USP53CHAC1CD209FAM101A
Genes (31): RFLNA SRPX2 CHAC1 CD200R1 ZNF217 RAB18 PLK2 CTCFL GIMAP4 C21orf91 PSME4 ABHD3 FKBP5 CYBB PADI2 TSC22D1 FST F3 NCF2 SPP1 CD209 TIPARP ZCCHC2 PPTC7 MCFD2 ACER2 THBD PLXND1 MAFB USP53 PLAU
